Paper: PMC11447267
Source: Rummagene, which extracts columns of genes from supplementary tables. Genes are given as human symbols even where the study used another organism, and not in the table's order.

Column: 41598_2024_Article_73845.nxml-Table_3-Gene_namesa
Genes (17): BRICD5 CPEB2 CRHR2 EVC2 EXOC3 FGD3 GALR2 GGH LEF1 NRG2 OR7A17 PGP PRDM15 RXRA SIK3 SLC30A10 TNFRSF21

Column: 41598_2024_73845_MOESM4_ESM.xlsx-Table_S1-Unnamed_3
Genes (7): LUC7L PIWIL1 RPS6KC1 STX12 ZNF708 ZNF723 ZNF727

Column: 41598_2024_73845_MOESM4_ESM.xlsx-Table_S2-Unnamed_3
Genes (14): ANKRD2 APC2 ARPP21 ATP8B3 CCDC166 FAM228A GET1 MTNR1B NBPF11 OR4C13 PIWIL1 PRSS41 RASL11B RBM46

Column: 41598_2024_73845_MOESM4_ESM.xlsx-Table_S3-Unnamed_3
Genes (14): CRHR2 EVC2 EXOC3 FGD3 GALR2 GGH LEF1 NRG2 OR7A17 PRDM15 RXRA SIK3 SLC35H1 TNFRSF21

Column: 41598_2024_73845_MOESM4_ESM.xlsx-Table_S5-Unnamed_3
Genes (23): ALOX5 ANKRD2 AP5Z1 APC2 ARPP21 ATP8B3 BANP BFSP2 CCDC166 CDH20 FAM228A GET1 LDHAL6A MTNR1B NBPF11 OR4C13 PIWIL1 PRSS41 PXDNL RASL11B RBM46 RGR ZNF707
